Paper: PMC9174483
Source: Rummagene, which extracts columns of genes from supplementary tables. Genes are given as human symbols even where the study used another organism, and not in the table's order.

Column: 41598_2022_Article_13026.nxml--Gene
Caption: multiple independent cases with confirmed molecular diagnoses, with variants found most frequently in RPGR, PRPH**2**  Most frequently identified genes in the dataset (by number of families)RPGRPRPH2RHOABCA4EYSKIZPRPF8USH2A
Genes (8): ABCA4 EYS KIZ PRPF8 PRPH2 RHO RPGR USH2A
